Paper: PMC5600530
Gene lists read by software from the paper's tables and supplementary files (Rummagene). Names were converted to human gene symbols, whatever the organism studied; row order is not kept.

Column: 41525_2016_2_MOESM1_ESM.docx-1-Gene_Symbol
Caption: Total messenger RNA was extracted from ~ 90% confluent cells (~**1**)  Supplemental Figures and Tables
Genes (14): ATF3, CADM1, CASZ1, CDH1, CDKN2A, CLU, HK2, HOXA6, HOXB4, IRF8, LAMB3, RUNX3, TRIM22, WT1
